Paper: PMC11156283
Gene lists read by software from the paper's tables and supplementary files (Rummagene). Names were converted to human gene symbols, whatever the organism studied; row order is not kept.

Column: pone.0304912.s002.pdf-10-Number
Genes (12): BBS9 C12orf57 C2 C3 C4A C5 C6 C7 C9 PLAC8 SUPT20H TBL1XR1

Column: pone.0304912.s002.pdf-17-Number
Genes (14): BBS9 C12orf57 C2 C3 C4A C5 C6 C7 C9 NUCLEOLIN PLAC8 POLR3H SUPT20H TBL1XR1

Column: pone.0304912.s002.pdf-18-C28
Genes (7): CD82 CKLF CNOT11 MIEN1 POLR3E POLR3F POLR3G
